Source: Rummagene, which extracts columns of genes from supplementary tables. Genes are given as human symbols even where the study used another organism, and not in the table's order.

Genes (22): YWHAZ AZU1 PGAM1 MPO LAMP1 BPI CTSG LTF LGALS9 AKR7A2 HSP90AB1 FKBP1A APLP2 OAS1 MMP8 GDF15 H3C3 PFDN5 MCL1 FGR ELANE H2AC25
Column: v319.xml-Table_2-Up-regulated_in_DM1

Genes (25): MED1 GZMK CXCR3 RUNX3 CBLB YME1L1 KIR3DL3 SYTL2 SEC14L1 TRA2A SMAD7 AUTS2 IGH AKAP13 XCL2 PRF1 RHOBTB3 IL2RB SLAMF7 EOMES XCL1 TXNDC5 FEZ1 KIR3DL2 NCALD
Column: v319.xml-Table_2-Unnamed_5

Genes (20): CCL5 TGFBR3 PPBP SPINT1 L1CAM FAP THBS1 CD200R1 CNTN1 RET SLITRK5 CST6 KIT COLEC12 BDNF TNFRSF17 SHBG MRC2 CHL1 IDS
Column: v319.xml-Table_2-Unnamed_10

Paper: PMC10615891
